Paper: PMC13680221
Gene lists read by software from the paper's tables and supplementary files (Rummagene). Names were converted to human gene symbols, whatever the organism studied; row order is not kept.

Column: v1.xml-Table_1-Gene
Genes (20): RICTOR ERBB4 CDKN2A ERBB3 CDKN2B CHD4 CDK6 NRAS AKT1 ESR1 ERBB2 PTEN BRAF RB1 CCND1 FGFR1 PIK3CA CCNE1 KRAS ARID1A
